Paper: PMC3258131
Source: Rummagene, which extracts columns of genes from supplementary tables. Genes are given as human symbols even where the study used another organism, and not in the table's order.

Column: gkr727.nxml--Human_homolog; gkr727.pdf-3-Human_homolog
Caption: DNA polymerases, and 12 matches of putative DNA polymerases or related enzymes were found (**Table 1**)  Putative DNA polymerases from C. elegansaMAD2L2 (REV7)POLAPOLD1POLEPOLGPOLHPOLK (DINB1)POLQPOLSREV1L (REV1)REV3L (POLZ)
Genes (7): POLE POLA1 POLG TENT4A POLQ POLD1 POLH
